Paper: PMC10560089
Gene lists read by software from the paper's tables and supplementary files (Rummagene). Names were converted to human gene symbols, whatever the organism studied; row order is not kept.

Column: Table_1.docx-0-Family_no
Caption: expression on monocytes were also examined in some of the patient’s family members ( **Supplementary Table 1**)  Click here for additional data file
Genes (8): F9 F10 F3 F2 F5 F12 F11 F8

Column: Table_1.docx-2-Family_no
Caption: expression on monocytes were also examined in some of the patient’s family members ( **Supplementary Table 1**)  Click here for additional data file
Genes (10): F9 F2 F5 F8 ATP5PF F7 F11 F10 F12 F3
